Paper: PMC5915154
Source: Rummagene, which extracts columns of genes from supplementary tables. Genes are given as human symbols even where the study used another organism, and not in the table's order.

Column: oncotarget-09-17770.nxml--Gene_symbol
Caption: to have a role for inherent resistance responsiveness of tumor cells towards Aloe-emodin (Table **3**)  Correlation of constitutive mRNA expression of genes identified by COMPARE analyses with the log10IC50 values of Aloe-emodin for the NCI tumor cell linesDLATEIF3ACSLARS2NPM3RPS27AKIAA0564SUPT7LPASKWDR43RPS21POLG2NDUFB8MTHFD2AGAP2LRPPRCNDUFS3PDCD11SF1SMARCC1GALNT10POFUT2TBC1D9ATP6V0E1SKP1ITM2BCACNG1KDELR2FHL1DAPK3CAMTA1PXDNCD59PGM1RHOCAP2M1VAMP3PTPRKTMEM184BTPM1
Genes (40): AGAP2, AP2M1, ATP6V0E1, CACNG1, CAMTA1, CD59, CS, DAPK3, DLAT, EIF3A, FHL1, GALNT10, ITM2B, KDELR2, LARS2, LRPPRC, MTHFD2, NDUFB8, NDUFS3, NPM3, PASK, PDCD11, PGM1, POFUT2, POLG2, PTPRK, PXDN, RHOC, RPS21, RPS27A, SF1, SKP1, SMARCC1, SUPT7L, TBC1D9, TMEM184B, TPM1, VAMP3, VWA8, WDR43
